Source: Rummagene, which extracts columns of genes from supplementary tables. Genes are given as human symbols even where the study used another organism, and not in the table's order.

Genes (104): AR, ARID5B, ARNT, ARNT2, ATF4, ATF6B, BBX, BCLAF1, BDP1, BHLHE40, BMAL2, CREM, CTCF, CUX1, E4F1, EGR1, ELF1, ELF2, ESRRA, ESRRB, ETV3, FOSL2, FOXJ3, FOXN3, FOXO1, FOXP1, FOXP2, HBP1, HDAC2, HES1, HLF, HMGB4, HSF2, IKZF2, IRF2, KAT2A, KDM5B, KLF6, KLF8, MEF2A, MEF2C, MSRA, MXI1, NFATC1, NFATC3, NFE2L1, NFIA, NFIB, NFIC, NFIX, NFYC, PBX3, PHF8, PLAGL1, POU2F1, POU2F2, PRDM15, PRKAA1, PROX1, PRRX1, RAD21, REST, RFX2, RFX3, RFX4, RFX8, RREB1, RUNX1, RUNX2, SFPQ, SMAD6, SMARCA4, SMARCA5, SOX30, SOX5, SREBF2, STAT5A, STAT5B, STAU2, TAF1, TBX2, TCF3, TCF4, TCF7L1, TCF7L2, TEAD1, TF, THRB, TP73, UBP1, WT1, XRCC4, YY1, ZEB1, ZFHX3, ZMAT4, ZMIZ1, ZNF207, ZNF250, ZNF326, ZNF471, ZNF532, ZNF655, ZNF711
Column: pwac057_suppl_supplementary_table_s3.xlsx-Global_core_TFs-Transcription_factors_of_differentially_expressed_genes_across_all_cell_types_in_monkey_testes
Caption: (version 3.8.0) (Shannon et al., 2003). TFs and potential target genes are shown in **Table S3**  Click here for additional data file

Genes (261): ABCC4, ADAM23, ADAMTS17, ADAMTS6, AFF1, ALMS1, ANKS1B, ANKS3, ANO3, ASPM, ASXL3, ATP10B, ATP9B, ATRNL1, BACH2, BCAS3, BCL11B, BCL2, BICC1, BMP5, BMPR1B, BNC2, BRCA1, BUB1B, CACNA1A, CACNA1B, CACNA2D1, CACNB2, CADPS2, CALR, CAMK1D, CC2D2A, CCDC85A, CDCA2, CDCA8, CDH13, CDK17, CENPF, CHD3, CHD6, CLSPN, CMTM8, CNBD1, CNKSR3, CNTN4, CNTNAP2, COBL, COL25A1, CRIM1, CTBP2, CTNNA2, DCAF4, DCLK2, DDX10, DGKI, DIAPH3, DLG2, DLGAP1, DMRT1, DOCK11, DOK6, DPP10, DSCAM, DTL, DYNC1I1, ELMO1, ENOX1, EPB41L4A, EPHA6, ERBB4, ESR2, ETV4, ETV5, EYA1, EYA2, EYA4, EYS, FAT3, FGF13, FHOD3, FOXP1, FOXP2, GABRB2, GALNT13, GALNT14, GALNTL6, GFRA1, GLIS3, GNAQ, GPC5, GPC6, GRID2, GRM5, GRM7, HDAC9, HELLS, HIPK2, HMGA2, HMGB1, HMGB2, HPSE2, HS3ST4, HS6ST2, HSP90AB1, IGF2BP2, IGF2BP3, IMMP2L, INSR, KANK1, KATNAL2, KCND2, KCNIP4, KCNJ3, KCNQ3, KIT, KLF12, KLHL14, KNTC1, L3MBTL3, LDB2, LIMCH1, LPP, LSAMP, LTBP1, MACROD2, MAGI2, MAGI3, MAML2, MAML3, MAN1A1, MAPK10, MAST4, MBNL1, MDGA1, MDGA2, MED12L, MKI67, MLLT3, MMP16, MOV10L1, MSI2, MYO1E, N4BP2, NAALADL2, NASP, NCAM2, NCOR1, NCOR2, NEDD4L, NEGR1, NFIA, NKAIN2, NPAS3, NRG3, NRXN1, NRXN3, NUCLEOLIN, PABPC1, PACS1, PARD3, PARD3B, PBX3, PDE1A, PDE4B, PDE4D, PDZD2, PHACTR1, PIP5K1B, PLD1, POU6F2, PPFIA2, PPP1R9A, PRC1, PRICKLE1, PRKCA, PRKCE, PRKDC, PRR16, PRTG, PTPN14, PTPRD, PTPRG, PTPRK, PTPRN2, PTPRO, RAPGEF2, RBFOX1, RBM24, RBM44, RBMS3, RBPMS, RELN, REV3L, RFX8, RGS7, RIMS1, RNF150, RNF220, RTN1, RYR2, SATB1, SATB2, SCML2, SCN2A, SEL1L2, SEMA3C, SEMA5A, SGCZ, SGK3, SH3GL2, SHISA9, SHROOM3, SKA3, SLC24A2, SLC8A1, SLCO3A1, SMAD3, SMC1B, SMC3, SMC4, SOBP, SPAG16, SPAG9, SPEN, SPON1, SRPK2, STAG3, STIL, STK24, SULF2, SYNE1, SYNE2, SYT1, TAF15, TBC1D4, TBL1X, TCF4, TEX15, TJP1, TMEM117, TMEM132C, TMEM196, TMTC2, TNIK, TNS3, TOP2A, TPK1, TPX2, TRPS1, TSHZ2, UBAP2, VAV3, XIRP2, YAP1, ZBTB16, ZFPM2, ZMYND8, ZNF280C, ZNF462, ZNF732, ZNF804B
Column: pwac057_suppl_supplementary_table_s3.xlsx-SPG_pseudotime_core_TFs-Unnamed_1
Caption: (version 3.8.0) (Shannon et al., 2003). TFs and potential target genes are shown in **Table S3**  Click here for additional data file

Genes (17): ATF4, BBX, CREM, DDX20, ESRRA, FOXN3, FOXP2, HMGB1, IRF2, NFATC1, NFIA, PHF8, RFX2, TCF7L1, TCF7L2, TF, ZMIZ1
Column: pwac057_suppl_supplementary_table_s3.xlsx-SPG_core_TFs-Transcription_factors_of_differentially_expressed_genes_of_spermatogonial_cell_types_in_monkey_testes
Caption: (version 3.8.0) (Shannon et al., 2003). TFs and potential target genes are shown in **Table S3**  Click here for additional data file

Genes (275): AASDH, ABCA1, ACOT7, ADAD1, ADCY1, ADCY5, AFF3, AGBL4, AKT2, ALMS1, ANKMY1, ANKS1B, ANO10, ANO2, ANO3, ANO4, AP2B1, ARHGEF7, ARPP19, ASRGL1, ASXL3, ATF4, ATP11A, BAIAP3, BAZ1A, BBX, BOC, CACNA1C, CACNA2D3, CALN1, CALR, CAPZB, CCDC34, CCHCR1, CCNY, CCT5, CD46, CD63, CDH13, CDH4, CEP152, CEP164, CEP350, CHD5, CLPB, CLSTN2, CNBD1, CNIH3, CNKSR3, COBL, COL25A1, COQ4, CORIN, CPAP, CPNE4, CREM, CRYL1, CSMD2, CSNK1G2, CTBP2, CTNNA2, CTNNA3, DALRD3, DCUN1D1, DDX20, DDX3X, DDX5, DENND2A, DGAT1, DIP2C, DLGAP1, DLGAP2, DNAH6, DNAH8, DPP10, DPP6, DSCAM, DTWD2, DYNC2I2, EDA, EEF1D, EFCAB5, EFNA5, EIF1B, EIF4H, ENO1, ENOX1, EPHB1, ESRRA, FAM120B, FAM178B, FAT1, FBN2, FBXO33, FBXW5, FDFT1, FGF13, FGF14, FHL1, FHOD3, FLNB, FOXN3, FOXP2, G2E3, GABRB3, GABRG3, GDA, GET4, GGNBP2, GLIS3, GORASP1, GRM7, HAPSTR1, HDLBP, HMGA2, HMGB1, HNRNPU, HSP90AB1, IGF2BP2, IMMT, INSR, INTS3, IP6K2, IRAK2, IRF2, KALRN, KANK1, KCND3, KCNH1, KCNIP4, KCNJ3, KCNQ3, KCNU1, KIF25, KIF27, KIF2C, KLHL29, KSR2, LDLRAD3, LHFPL3, LIMCH1, LPIN1, LPP, LRCH2, LTBP1, LTN1, LYPD6, MAP2K2, MBD6, MDGA1, MKI67, MLLT1, MS4A13, MS4A5, MTAP, MTSS1, MTUS2, MYO18B, MYO5B, NARF, NBR1, NELL1, NFATC1, NFIA, NOL4, NOL7, NRG3, NUP35, ODF2, OSBP2, PABPC1, PAM16, PARD3B, PDE1A, PDE4A, PDE4D, PDGFRA, PDXDC1, PELI2, PHF21B, PHF8, PIK3C2G, PIP4K2A, PITPNC1, PKP4, POLB, POU6F2, PPP2R3A, PRDM5, PREP, PRKCE, PRKG1, PSMA7, PTPRK, RAB21, RAB3C, RANGAP1, RBBP6, REXO1, RFX2, RFX8, RGS22, RNF138, RPS16, RPS6KA2, RRBP1, RSRC2, RTTN, RUNDC3B, RYR3, SAMD1, SEL1L2, SGSM1, SKI, SLC24A3, SLC25A37, SLC2A13, SLC30A8, SLC35F3, SLC4A4, SLC4A8, SLC8A1, SNX32, SPATA6, SPEN, SPON1, SSU72, SSX2IP, SULF2, SYN3, TAF6, TBL1X, TCF7L2, TDRD6, TEX15, THOC3, TIAM1, TMCO5A, TMEM117, TMEM132B, TMEM132D, TMEM181, TMTC2, TNK2, TNRC18, TOP2A, TOPORS, TRAF4, TRIM58, TRPM1, TSC22D1, TSHZ2, TSHZ3, TSPAN5, TTC7A, TTLL4, TTLL7, TTN, TUBA1A, UNC13C, UNC80, UPF3A, VOPP1, VWA3B, WSB1, XIRP2, XYLT1, ZC3H14, ZDHHC14, ZDHHC15, ZMIZ1, ZMYND8, ZNF516, ZNF532, ZPBP
Column: pwac057_suppl_supplementary_table_s3.xlsx-SPG_core_TFs-Unnamed_1
Caption: (version 3.8.0) (Shannon et al., 2003). TFs and potential target genes are shown in **Table S3**  Click here for additional data file

Genes (40): AR, ARNT2, BBX, BCLAF1, BHLHE40, ELF2, ESR1, ETV3, FOS, FOSL2, FOXP1, GATA4, HES1, HIVEP1, HSF5, IKZF2, MEIS2, NFIA, NFIB, PBX3, PHF8, RAD21, RB1, RBMS1, RFX2, RFX3, RFX4, RUNX2, SMAD4, SMARCA4, SMARCA5, SOX5, TCF12, TF, USF2, WT1, XRCC4, ZEB1, ZFHX3, ZNF571
Column: pwac057_suppl_supplementary_table_s3.xlsx-Sertoli_core_TFs-Transcription_factors_of_differentially_expressed_genes_of_Sertoli_cells_in_monkey_testes
Caption: (version 3.8.0) (Shannon et al., 2003). TFs and potential target genes are shown in **Table S3**  Click here for additional data file

Genes (1169): AAK1, AASS, ABCA10, ABCA13, ABCC4, ABCD3, ABHD3, ABI1, ABTB2, ACACA, ACER3, ACIN1, ACO1, ACOX2, ACSBG1, ACTR10, ACTR3B, ACVR1, ACVR2A, ACYP2, ADAM28, ADAMTS12, ADAMTS3, ADAMTS6, ADCY2, ADD3, ADK, AFF1, AFF3, AGBL1, AGBL3, AGBL4, AGL, AGPAT5, AHCYL1, AK7, AKAP11, AKAP6, AKAP9, AKIRIN1, ALCAM, ALDH1A2, ALDH1L1, ALDH3A2, ALK, AMHR2, ANAPC5, ANAPC7, ANGEL2, ANK3, ANKMY1, ANKS1B, ANO10, ANO4, AOX1, AP2B1, AP3B1, APBB2, APPBP2, APPL2, AQP11, AR, ARAP2, ARHGAP10, ARHGAP12, ARHGAP15, ARHGAP17, ARHGAP18, ARHGAP5, ARHGEF1, ARHGEF17, ARHGEF3, ARID1B, ARID5B, ARL15, ARMC3, ARMC9, ASAP1, ASCC2, ASXL3, ATAT1, ATF6B, ATF7IP, ATN1, ATP10A, ATP11B, ATP13A4, ATP1A4, ATP2B4, ATP6V1H, ATP8A1, ATP8A2, ATP8B2, ATRX, AVEN, B3GALNT2, B4GALT1, B4GALT6, BANK1, BBX, BCAP29, BCAR3, BCAS3, BCL2L1, BCLAF1, BDP1, BHLHE40, BICC1, BICD1, BMAL1, BMPR1A, BMPR1B, BNC2, BRCA2, BRIP1, BRSK2, BRWD3, BTBD10, BUB1, C12orf42, C1GALT1, C1orf105, CACHD1, CACNA1A, CACNA1B, CACNA1C, CACNA1D, CACNA2D3, CACNB2, CAD, CADM2, CADPS, CADPS2, CALD1, CALN1, CAMK1D, CAND1, CAPN12, CAPN7, CAPRIN2, CAPS2, CARM1, CARS2, CASD1, CASKIN2, CBL, CBLB, CCBE1, CCDC138, CCDC146, CCDC148, CCDC15, CCDC158, CCDC3, CCDC30, CCDC50, CCDC6, CCDC60, CCDC73, CCDC81, CCDC88A, CCDC88C, CCNJL, CD247, CDC37, CDC42BPB, CDC42SE2, CDC5L, CDH13, CDH2, CDH23, CDH4, CDK8, CDK9, CELF2, CENPP, CEP120, CEP350, CFAP20DC, CFAP251, CHD5, CHD8, CIRBP, CITED1, CKB, CLCN2, CLCN5, CLEC16A, CLIC4, CLIP1, CLK2, CLK4, CLRN1, CLSTN2, CLTC, CLU, CMIP, CNDP2, CNOT4, CNTN1, CNTN4, CNTN5, CNTNAP2, CNTNAP5, COL14A1, COL19A1, COL1A2, COL24A1, COL25A1, COL27A1, COL4A5, COL5A2, COL9A1, COMMD3, COPB1, COPS5, CORIN, CPNE8, CPSF6, CREM, CRISPLD2, CRLF3, CRTC3, CRY1, CSDC2, CSMD1, CSMD3, CSRNP3, CSTB, CTDSPL2, CTNNA3, CTNNAL1, CTNND1, CTNND2, CUL2, CUL4B, CYP2E1, CYP51A1, CYTH1, DAB1, DALRD3, DBF4B, DCBLD2, DCC, DCLK1, DCLK2, DCP1A, DCUN1D3, DDR1, DDX17, DDX18, DDX3X, DDX4, DDX42, DECR1, DENND1A, DENND1B, DGKD, DGKK, DHX36, DISP1, DKK3, DLG2, DLGAP2, DMXL1, DNAAF11, DNAH2, DNAH3, DNAH7, DNAH8, DNAH9, DNAI3, DNAJC13, DNHD1, DNM2, DNM3, DOCK10, DOCK3, DOK6, DPF3, DPP10, DPP6, DPY19L3, DPYD, DPYSL2, DRC9, DSCAM, DST, DSTN, DTNA, DTWD2, DVL3, DYNC1H1, DYRK1A, EDIL3, EDNRA, EFNB2, EHBP1, EIF3A, EIF4E, EIF4EBP1, EIF4G2, ELAVL2, ELF2, EML4, EML5, ENAH, ENOX1, ENPP1, EPB41, EPB41L1, EPB41L2, EPB41L4A, EPB41L4B, EPHA6, EPHB1, EPN2, EPSTI1, ERBB3, ERBB4, ERC2, ESR1, ETV3, EVI5, EVL, EXOC2, EXOC6, EYA2, EYS, FAM107A, FAM120A, FAM133A, FAM135B, FAM169A, FAM171A1, FAM184A, FAM20C, FAM78B, FAM91A1, FANCI, FANCL, FANK1, FARP2, FAT1, FBXL7, FBXW4, FBXW7, FCHO2, FCHSD2, FER1L5, FERMT2, FGF13, FGF14, FGF7, FGFR1OP2, FHL1, FHOD1, FHOD3, FILIP1, FLNB, FLT1, FLVCR2, FMN1, FMNL2, FNBP1L, FOS, FOSL2, FOXP1, FREM2, FRMD5, FRY, FRYL, FSHR, FSIP2, FSTL5, FUBP1, FXYD6, FYN, GAB2, GAB3, GABARAPL1, GABRB1, GABRB3, GABRG3, GADD45B, GADD45G, GALK2, GALNT10, GALNT13, GALNT2, GALNTL6, GAS2, GATA4, GDA, GDI2, GEN1, GET4, GFUS, GGNBP2, GHR, GIGYF2, GLCCI1, GLIS3, GMDS, GNE, GNG2, GNPTAB, GOLGA5, GOLGB1, GPBP1, GPC6, GPR155, GRAMD1A, GRAMD1B, GRB14, GRB2, GRIK2, GRIK5, GRM5, GRM8, GSG1L, GSTM2, GTF2B, GTF2E2, GTF2I, HACE1, HDAC9, HEATR4, HELZ, HES1, HIRA, HIVEP1, HMG20A, HMGCS1, HNRNPA2B1, HNRNPC, HNRNPH1, HNRNPK, HNRNPL, HORMAD2, HPSE2, HS3ST3A1, HS3ST4, HS6ST3, HSF5, HSPA4, HUWE1, HYDIN, ICA1L, IDH1, IFT122, IFT140, IFT54, IFT56, IGF2BP3, IHO1, IKBKB, IKBKG, IKZF2, IL1RAP, IL1RAPL1, IL1RAPL2, INPP4B, INPP5A, INPP5F, INTS3, INTU, IQCH, IQGAP2, ITCH, ITFG1, ITGA8, ITGAV, ITGB8, ITPR1, ITPR3, IVNS1ABP, JAKMIP1, JAKMIP2, JAM2, JMY, KANK1, KAT2A, KCND2, KCNH2, KCNH7, KCNIP1, KCNIP4, KCNK10, KCNMA1, KCNMB1, KCNT2, KCNU1, KCTD3, KCTD8, KDM2B, KDM6A, KEL, KHDRBS2, KHDRBS3, KIAA0586, KIAA1210, KIAA1217, KIAA1958, KIF13B, KIF21A, KIF26B, KIF27, KIF5B, KIF5C, KIF6, KLHDC2, KLHL4, KTN1, L3MBTL3, LAMA1, LAMA2, LAMB2, LARP1B, LDB2, LDLRAD3, LEPR, LGR4, LIMA1, LIMCH1, LMBR1, LMCD1, LMNB1, LMO7, LPAR2, LPGAT1, LRCH1, LRFN5, LRGUK, LRP12, LRP1B, LRP2, LRRC19, LRRC27, LRRC28, LRRC36, LRRC49, LRRFIP1, LRRIQ3, LRRTM3, LSAMP, LTBP3, LUC7L, LUC7L3, LYST, MACF1, MAGI1, MAGI2, MAGI3, MALT1, MAML2, MAML3, MAMLD1, MAN1A1, MAN1A2, MAP2K5, MAP3K1, MAP4K4, MAP7D3, MAPK10, MAPRE2, MARK1, MARK4, MAST2, MAST4, MATCAP1, MBNL1, MBNL3, MBOAT2, MCC, MCF2, MCF2L, MCFD2, MCTP1, MDGA1, MDGA2, MDH1, ME2, MED12L, MEF2C, MEIS2, MELK, MGST3, MID2, MIER1, MITF, MKLN1, MLF1, MLLT6, MLPH, MMD2, MME, MMP16, MMS19, MMS22L, MON2, MORC2, MORN3, MOV10L1, MSL1, MSRA, MSRB3, MTCH1, MTM1, MTUS2, MYH10, MYH14, MYO16, MYO1D, MYO1E, MYO3B, MYO6, MYO9A, MYRIP, NAA35, NAALAD2, NALCN, NAV1, NAV2, NAV3, NBEAL1, NCAM1, NCKAP5, NCOA2, NCOA3, NDRG1, NEBL, NEDD4L, NEGR1, NEK10, NEK7, NELL1, NELL2, NETO2, NFIA, NFIB, NFIX, NFXL1, NHS, NID1, NKAIN2, NKAIN3, NKD2, NKTR, NLGN1, NLK, NMD3, NME3, NMNAT3, NOL4, NONO, NOTCH2, NPAS3, NPHP4, NR1D2, NRBP1, NRCAM, NRG1, NRG4, NRXN1, NRXN3, NSUN7, NTM, NTNG2, NTRK2, NXN, NXT2, OAT, OBSL1, OCRL, ODAD2, OPCML, OPRM1, ORC4, OSBP, OSBP2, OXR1, P4HA1, P4HTM, PABPC4, PACSIN2, PAK3, PAM, PAPSS1, PARP8, PBRM1, PBX1, PBX3, PCDH9, PCDHAC2, PCF11, PCSK6, PDCD6IP, PDE1A, PDE4B, PDE4D, PDE5A, PDE6D, PDE7A, PDE7B, PDGFC, PDGFD, PDK1, PDK3, PDXDC1, PDZD2, PEX5L, PFDN1, PFKFB4, PHACTR1, PHACTR2, PHF20, PHF20L1, PHF8, PHIP, PHKA2, PHKB, PHPT1, PHTF2, PHYHIPL, PID1, PIK3R1, PIKFYVE, PIP4K2A, PITPNC1, PKD1L3, PKD2, PKN2, PKP4, PLAGL1, PLCB1, PLCB4, PLCL1, PLCL2, PLD5, PLEKHA5, PLEKHG1, PLEKHH1, PLSCR4, PLXDC2, PLXNB3, POGZ, POLD3, POU6F2, PPA2, PPFIA2, PPM1H, PPM1K, PPM1L, PPP1R14C, PPP1R9A, PPP2R2A, PRDM15, PREX2, PRICKLE1, PRICKLE2, PRKAG2, PRKAR2A, PRKCA, PRKCE, PRKD1, PRKD2, PRKD3, PRKG1, PRP4K, PRUNE2, PSD3, PSME4, PTBP2, PTCH2, PTK7, PTP4A1, PTPN13, PTPN14, PTPN22, PTPN3, PTPN4, PTPRC, PTPRD, PTPRK, PTPRM, PTPRN2, PTPRS, PUS7, PXDNL, PXK, RAB3GAP2, RAB6A, RAD21, RAD23B, RAD51C, RAF1, RANGAP1, RAPGEF5, RASSF1, RB1, RBBP6, RBBP7, RBFOX1, RBM26, RBM33, RBM47, RBM5, RBMS1, RBMS3, RBPMS, RC3H1, RDX, RELN, REPS1, REV3L, REXO1, RFTN1, RFWD3, RFX2, RFX3, RFX4, RFX7, RGS12, RGS22, RGS6, RGS7, RHAG, RHBDD1, RHOBTB3, RHOJ, RIC8B, RIGI, RIMS1, RIMS2, RIN2, RING1, RNF130, RNF150, RNF17, RNF2, ROBO1, ROBO2, RP1, RPRD2, RPS6KA2, RPS6KA5, RPS6KC1, RRAS2, RSRC2, RTN1, RTN4, RUFY3, RUNDC3B, RUNX1T1, RUNX2, RUSC1, RWDD3, RYR2, RYR3, SAE1, SAFB2, SAMD5, SANBR, SASH1, SAT1, SCD5, SCMH1, SCML1, SCN8A, SCUBE3, SDK1, SDK2, SEC24D, SECISBP2, SEL1L2, SEMA3A, SENP6, SERINC5, SETD3, SETD5, SF1, SFPQ, SFSWAP, SGCD, SGCE, SGCZ, SGIP1, SGPP1, SH3BGRL, SH3GL2, SH3GL3, SH3GLB1, SHISA6, SHPRH, SHQ1, SHROOM4, SIAH2, SIN3B, SIRAL1, SKAP1, SKAP2, SLAIN1, SLC12A1, SLC15A5, SLC16A1, SLC16A10, SLC16A2, SLC16A4, SLC19A2, SLC1A1, SLC20A1, SLC22A17, SLC25A27, SLC25A29, SLC25A36, SLC2A14, SLC30A8, SLC34A2, SLC36A1, SLC44A5, SLC4A2, SLC4A3, SLC4A7, SLC6A15, SLC7A5, SLCO1A2, SLCO6A1, SLIT2, SLIT3, SLK, SMAD2, SMAD4, SMARCA4, SMARCA5, SMC1B, SMC6, SMURF1, SMYD3, SNED1, SNRPN, SNTG2, SNX24, SOBP, SOD1, SON, SORBS2, SORCS2, SORL1, SOS1, SOS2, SOX5, SPAG17, SPARC, SPATA17, SPATA18, SPATA6, SPATS2L, SPEG, SPIRE1, SPMIP2, SPON1, SPRED1, SPSB3, SPTAN1, SRC, SREK1, SRGAP1, SRRM1, SRSF1, SRSF2, SRSF5, SRSF6, SRSF7, SS18, SSBP2, SSH2, STAC, STAM, STARD9, STAT4, STK11IP, STK32B, STK38L, STOX2, STT3B, STX2, STXBP5L, SUFU, SULF1, SUPT3H, SUSD1, SUZ12, SYK, SYN2, SYN3, SYNE2, SYT1, SYTL3, SYTL4, TAB3, TACC1, TACC2, TANC1, TARBP1, TARDBP, TARS2, TBC1D1, TBC1D12, TBL1X, TBPL1, TBX22, TCEA3, TCERG1, TCF12, TCF4, TDRD1, TEC, TECPR2, TEX14, TEX2, TGFBR2, TGOLN2, THOC2, THRAP3, THRB, THSD4, THSD7B, TIA1, TIAL1, TIAM2, TJP1, TM9SF2, TMC6, TMEM106B, TMEM117, TMEM132B, TMEM144, TMEM232, TMEM63C, TMPRSS3, TMPRSS5, TMTC2, TNFAIP6, TNK2, TNRC6A, TNRC6C, TNS3, TOM1L1, TOP2B, TOP6BL, TOX, TPK1, TPM1, TPST1, TRA2A, TRA2B, TRAF3, TRAF7, TRANK1, TRHDE, TRIM25, TRMT2A, TRPM3, TRRAP, TSC1, TSLIG3A, TSPAN33, TSPYL2, TTBK2, TTC14, TTC28, TTC39C, TTC8, TTLL7, TTLL9, TTYH1, TUBA1A, TULP3, TULP4, UACA, UBA1, UBAP2L, UBE2E2, UBE2E3, UBN1, UBP1, UBR2, UBR4, UBXN2B, UCKL1, ULK4, UNC13C, UNC5D, USF2, USP11, USP13, USP15, USP22, USP24, USP37, USP46, USP47, USP48, USP53, USP9X, VASP, VAV3, VCAN, VEZT, VPS13C, VPS39, VWA3B, VWF, WAC, WBP1, WBP2NL, WDFY3, WDR44, WDR47, WDR59, WNK3, WRN, WSB1, WT1, WWC2, WWP1, WWTR1, XPO1, XPO6, XPR1, XRCC4, XRRA1, XYLT1, YTHDF3, ZBBX, ZBTB40, ZCCHC17, ZDHHC14, ZEB1, ZFAND6, ZFHX3, ZFPM2, ZFTRAF1, ZFYVE9, ZMYM3, ZMYND8, ZNF133, ZNF181, ZNF33A, ZNF385D, ZNF395, ZNF569, ZNF571, ZNF589, ZNF608, ZNF638, ZNF655, ZNF711, ZNF75D, ZNF804A, ZNF804B, ZNF827, ZNRF1, ZNRF2, ZNRF3, ZPBP, ZRANB2, ZYG11B
Column: pwac057_suppl_supplementary_table_s3.xlsx-Sertoli_core_TFs-Unnamed_1
Caption: (version 3.8.0) (Shannon et al., 2003). TFs and potential target genes are shown in **Table S3**  Click here for additional data file

Genes (152): ABCB6, ACE, ACE2, ACR, AGRP, ANOS1, ART3, ARTN, BCL2, BOLL, BRD2, BRDT, BTNL2, CCDC157, CD24, CDC20, CDK2, CFB, CFTR, CHD2, CHD7, CHSY1, CLCA4, CYP19A1, CYP21A2, DAZ1, DAZ2, DAZ3, DAZ4, DCX, DDX25, DDX3Y, DDX4, DMC1, DMRT1, DNMT3B, DUSP6, ENTPD6, F2R, FANCM, FAT1, FGF17, FGF8, FGFR1, FKBP6, FKBPL, FSHR, GALNT12, GAPDHS, GNAO1, GNRH1, GNRHR, GTF2A1L, H1-4, HCRT, HLA-DPB1, HLA-DRA, HLA-DRB1, HORMAD1, HORMAD2, HS6ST1, ICAM1, IGF2, KDM3A, KISS1, KISS1R, KLHL10, MAPK6, MARCKS, MARCO, MBD2, MEI1, MEIOB, MLH1, MND1, MOBP, MSH5, MTHFR, MTR, MTRR, NALF1, NANOS1, NANOS3, NPAS2, NR1I2, NR3C1, NR5A1, NSMF, NXF2, NXF2B, OAT, PABPC1, PABPC3, PARP1, PEX10, PGAM4, PIWIL4, PLCH2, PRM1, PRMT6, PROK2, PROKR2, PROM1, PTBP2, PTK2, PTPRD, RBM45, RBMY1A1, RBMY1D, RIN2, RNF212, RNF8, SEMG1, SEPTIN12, SHOX, SIRPA, SIRPG, SLC52A2, SLCO5A1, SOHLH1, SOX30, SOX5, SPATA25, SPEM1, SPRY4, STAG3, STAR, SYCE1, SYCP3, TAC3, TACR3, TAF4B, TDRD9, TDRKH, TEX11, TEX14, TEX15, TGM4, TP53, TSBP1, TSC22D3, TSPY1, USF1, USP26, USP9Y, VCX, VIM, WDR11, WT1, XRCC1, XRCC2, ZMYND15
Column: pwac057_suppl_supplementary_table_s4.xlsx-Gene_sets-Gene_sets_used_in_this_study
Caption: and Klinefelter syndrome (XXY syndrome; smaller testis/lower testosterone levels) change during aging (Fig. 3F; **Table S4**)  Click here for additional data file

Genes (142): AFP, AMH, ANOS1, AOC1, AR, ARHGEF7, ASCC1, AURKC, AXL, AZGP1, BBS1, BECN1, BRCA2, BRD2, CBLL2, CCDC141, CD274, CD40, CFTR, CHD7, CP, CTLA4, CYP19A1, DAZ1, DLK1, EBP, EPO, ESR2, ESRRB, F2, F2R, F5, FGF10, FGF17, FGF2, FGF3, FGF8, FGF9, FGFR1, FMR1, FSHB, G3BP1, GGN, GH1, GJA1, GK, GNRH1, GNRHR, GPER1, HENMT1, IGF1, IGSF10, IKBKG, IL1RAPL1, IL4, INHA, INHBA, INSL3, IQCB1, JAK2, JTB, KCNJ11, KDM5C, KDM6A, KISS1, KISS1R, KLK3, KRT18, LDOC1, LEP, LEPR, LHB, LHCGR, MAOA, MC4R, MECP2, MPZ, MSTN, MT-ND6, MTHFR, MUL1, NDN, NEUROG3, NFKB1, NPEPPS, NR0B1, NR1I2, NR5A1, NRP1, NRP2, NSMF, OTC, PCDH19, PDE5A, PLAG1, PMP22, PNPLA6, POLR3A, POLR3B, POMC, PRKN, PRL, PROK2, PROKR2, PROP1, PROS1, PSAT1, PTHLH, QPCT, RABGAP1L, RAD9A, RNF216, S100A4, SEMA3A, SERPINA1, SERPINA4, SERPINE1, SHBG, SHOX, SLC52A2, SLC6A8, SOAT1, SOST, SOX2, SOX9, SRY, SST, STAR, STS, TAC3, TACR3, TLR7, TNFSF11, TRH, TUBB3, TYRO3, UCHL1, USH2A, VAMP7, VTN, WDHD1, WDR11
Column: pwac057_suppl_supplementary_table_s4.xlsx-Gene_sets-Unnamed_1
Caption: and Klinefelter syndrome (XXY syndrome; smaller testis/lower testosterone levels) change during aging (Fig. 3F; **Table S4**)  Click here for additional data file

Genes (199): ABCB1, ABCC1, ADGRG2, AGRP, AICDA, AMH, ANK2, ANO1, ANTXR1, ANXA5, APCS, AR, ARMC2, ARTN, ATXN1, ATXN3, BOLL, BPY2, BPY2B, BPY2C, BRCA1, BRCA2, BRD2, BRWD1, BSCL2, CARM1, CASD1, CASP3, CATSPER1, CATSPER2, CCNA1, CD24, CDC14A, CDK2, CDY1, CEP19, CFTR, CGA, CLDN11, CLU, CNBP, CREM, CSNK2A2, CTCF, CYP17A1, CYP2D6, CYP2R1, DAZ1, DAZ2, DAZ3, DAZ4, DAZL, DDR1, DDX25, DDX3Y, DDX4, DICER1, DIRAS3, DLK1, DMRT1, DMWD, DNMT1, DNMT3A, DNMT3B, EGF, EGR4, EPHX2, ESR1, ESX1, FAM47C, FAS, FASLG, FSHB, FSHR, GNAS, GNRHR, GSTK1, GSTM1, GSTP1, GSTT1, GTF2A1L, H2BW1, HAUS7, HLA-A, HLA-B, HLA-C, HLA-DQA1, HLA-DQB1, HMOX1, HORMAD1, HOXD13, HPGDS, HSFY1, HSFY2, IFNA1, IFNA13, IFT74, IGF1, IGF2, IL2, INSL3, IZUMO1, JAM3, KATNB1, KCNK3, KIT, KITLG, LCT, LDHC, LHCGR, MAEL, MAGEB4, MARCKSL1, MEST, MLH1, MLH3, MSH2, MSH5, MTHFR, MTR, NCAPD3, NLRP14, NOS3, NR0B1, NR3C1, NR5A1, OAT, PABPC1, PABPC3, PARP1, PERP, PGAM1, PGR, PIWIL3, PIWIL4, PMFBP1, PMS2, POC1A, POLG, PRB3, PRDM9, PRL, PRM1, PRM2, PRMT6, PROM1, PRPF31, PRPS2, PYGO2, RABL2B, RBMY1A1, RBMY1D, REC8, RPS6KA2, SEMG1, SEPTIN12, SETX, SIRPA, SIRPG, SLC10A6, SLC16A7, SLC22A6, SLCO6A1, SMAD4, SNURF, SOAT1, SOD1, SOD2, SOX5, SPATA20, SPINK2, SPO11, SRD5A2, SRGN, STRA8, STRC, STS, SUN5, TBC1D9, TDRD6, TET1, TEX101, TNF, TP53, TPCN1, TSPY1, TUSC1, UBE2B, UBR2, UHRF1, USP26, USP9Y, VPS13B, WDR20, WLS, WNT3, XPC, ZNF214, ZNF215
Column: pwac057_suppl_supplementary_table_s4.xlsx-Gene_sets-Unnamed_2
Caption: and Klinefelter syndrome (XXY syndrome; smaller testis/lower testosterone levels) change during aging (Fig. 3F; **Table S4**)  Click here for additional data file

Genes (48): ACHE, ACTB, ADCY10, AFM, AGT, AKAP4, ANXA6, AR, AURKC, BRDT, CAT, CCNB1, CFTR, COMP, CRISP2, CTCF, DPY19L2, FBXO43, FSHB, GGT1, GGTLC3, HSPA2, IGF2, L3MBTL2, LCT, LOC102724197, NECTIN1, NECTIN2, NECTIN3, NOS3, NR2E1, PERP, PMS2, PON1, PPP2R3C, PRM1, PRM2, PTTG1, RACGAP1, ROPN1, RPS23, RPS3, SEPTIN12, SERPINA5, SNRPN, STAT3, TUBA3C, UBASH3B
Column: pwac057_suppl_supplementary_table_s4.xlsx-Gene_sets-Unnamed_3
Caption: and Klinefelter syndrome (XXY syndrome; smaller testis/lower testosterone levels) change during aging (Fig. 3F; **Table S4**)  Click here for additional data file

Genes (153): A2M, ACE, ACHE, ACTB, ADCY10, AGT, AHSA1, AIMP2, AK7, AKAP4, ARMC2, ATP2B4, AURKB, BRDT, BSCL2, CABYR, CASP3, CATSPER1, CATSPER2, CCDC39, CCDC40, CCDC9, CCNO, CDAN1, CDC25B, CDSN, CFAP119, CFAP298, CFAP300, CFAP410, CFAP69, CFAP70, CFTR, CLCN3, CLU, CRISP2, CRK, CS, CTCF, DAZ1, DAZL, DNAAF1, DNAAF11, DNAAF19, DNAAF2, DNAAF3, DNAAF4, DNAAF5, DNAAF6, DNAH1, DNAH11, DNAH17, DNAH5, DNAI1, DNAI2, DNAJB13, DNAL1, DRC1, DRC2, DRC4, EIF4G1, EMC10, EPHX2, F11R, FAM50B, FRK, GABPA, GALNTL5, GAPDH, GARIN2, GAS2L2, GBA2, GFPT2, GMNN, GNAS, GPI, GRAP2, GSTT1, HIF1A, HNF1B, HSPA2, HSPA5, HTR2A, HYDIN, KHK, KLHL10, LCT, LEP, LRRC56, LSM5, MAOA, MAPK1, MAPK14, MCIDAS, MEST, MFN2, MT-CO1, MT-CYB, MTHFR, NDUFA13, NDUFS3, NFE2L2, NME8, NSUN7, ODAD1, ODAD2, ODAD3, ODAD4, ODF1, ODF2, OFD1, PATE1, PDZK1, PEX10, PHB1, PLAU, PMFBP1, POLDIP2, PPP3CC, PPP3R2, PRDX2, PRM1, PRM2, RNASET2, RNF19A, RPGR, RSPH1, RSPH3, RSPH4A, RSPH9, SEMG1, SEPTIN12, SLC18A1, SLC26A8, SMS, SNRPN, SOD1, SPAG1, SPAG16, SPAG17, STK36, STRC, SUN5, TEKT2, TEKT4, TET1, TNF, TNFSF11, TP53, VDAC2, VTN, WDR20, ZMYND10
Column: pwac057_suppl_supplementary_table_s4.xlsx-Gene_sets-Unnamed_4
Caption: and Klinefelter syndrome (XXY syndrome; smaller testis/lower testosterone levels) change during aging (Fig. 3F; **Table S4**)  Click here for additional data file

Genes (584): ABHD2, ACE, ACOX1, ACRBP, ACSBG2, ACTL7A, ACTL9, ACVR2A, ADAD1, ADAM18, ADAM28, ADAM29, ADAMTS16, ADAMTS2, ADCY10, ADCYAP1R1, ADGRG2, ADIG, AFF4, AFG2A, AGFG1, AGO4, ALKBH5, ANKRD49, AP3B1, APOB, AR, ARID4A, ARID4B, ARMC12, ARMC2, ASF1B, ASPM, ASZ1, ATAT1, ATM, ATP1A4, ATP2B4, ATRX, AURKC, AXL, AZIN2, B4GALNT1, BAD, BAG6, BAX, BBS2, BBS4, BCAP31, BCL2L1, BCL2L10, BCL2L11, BCL2L2, BCL6, BIRC3, BMAL1, BNC1, BOLL, BPY2, BPY2B, BPY2C, BRCA2, BRD2, BRDT, BRIP1, BRME1, BSPH1, BTBD18, BTG1, C14orf39, C3orf62, CABS1, CABYR, CADM1, CALR, CALR3, CATSPER1, CATSPER2, CATSPER3, CATSPER4, CATSPERB, CATSPERD, CATSPERG, CATSPERZ, CCDC136, CCDC42, CCDC63, CCDC87, CCIN, CCNA1, CCNB1IP1, CCNI, CCNYL1, CCR6, CDC25C, CDK16, CDY1, CDY1B, CDY2A, CDY2B, CDYL, CELF3, CEP131, CEP57, CETN2, CFAP157, CFAP206, CFAP43, CFAP44, CFAP47, CFAP54, CFAP58, CFAP65, CFAP69, CFAP91, CFAP97, CFAP97D1, CFTR, CHD5, CIB1, CIMAP1A, CLDN11, CLOCK, CNBD2, CNR1, CNTD1, CREB3L4, CREM, CRKL, CRTAP, CSNK2A2, CYLC1, CYLC2, CYP26B1, DAZ1, DAZ2, DAZ3, DAZ4, DAZAP1, DAZL, DDX25, DDX4, DEDD, DEFB1, DEFB118, DHH, DHX36, DLD, DLEC1, DMC1, DMRT1, DMRTC2, DNAH1, DND1, DNM2, DNMT3A, DNMT3L, DPCD, DPY19L2, DRC7, DRC9, DZIP1, E2F1, EFCAB9, EHMT2, EIF5A2, ELL3, ELSPBP1, ERCC1, FABP9, FAM50A, FAM9A, FAM9B, FAM9C, FANCA, FANCG, FIGNL1, FKBP6, FNDC3A, FOXA3, FOXJ1, FOXJ2, FOXJ3, FSCN3, FSHB, FSHR, FSIP2, GAL3ST1, GALNT3, GALNTL5, GAMT, GGN, GGNBP2, GGT1, GHSR, GJA1, GJB3, GK2, GLI1, GMCL1, GMCL2, GOLGA3, GORASP2, GPX4, GTSF1, H1-1, H1-6, H1-7, H2AX, H2BC1, H3-3A, H3-3B, HERC2, HERC4, HERPUD2, HMGB2, HOATZ, HOOK1, HORMAD1, HOXA10, HOXA11, HROB, HSF2, HSF2BP, HSPA2, IFT20, IFT25, IFT27, IFT56, IFT81, IFTAP, IGF2R, IHO1, IL1A, IMMP2L, ING2, INHBB, INPP5B, INSL3, IQCF1, JAG2, JAM2, JAM3, KASH5, KATNAL1, KDM2B, KDM3A, KHDRBS1, KIF18A, KIT, KLC3, KLHL10, KNL1, KRT9, LARP7, LGR4, LIMK2, LRGUK, LRRC8A, LRRK2, M1AP, MAEL, MAK, MAS1, MAST2, MCM8, MEA1, MEI4, MEIG1, MEIKIN, MEIOB, MEIOC, MEIOSIN, MERTK, METTL14, METTL3, MGAT4D, MICAL2, MKKS, MLH1, MLH3, MNS1, MORC1, MORN2, MOV10L1, MROH2B, MSH4, MSH6, MYBL1, MYCBP, MYCBPAP, NANOS2, NANOS3, NDC1, NDRG3, NECTIN2, NECTIN3, NEURL1, NKAPL, NLRP14, NME5, NME8, NOTCH1, NPAP1, NPHP1, NR0B1, NR2C2, NSUN2, OAZ3, OCA2, ODF1, ODF2, ODF4, OR7C1, OSBP2, OVOL1, PACRG, PAEP, PAFAH1B1, PAFAH1B2, PAFAH1B3, PAIP2, PANK2, PARP11, PATZ1, PAX5, PCSK4, PCYT1B, PDILT, PGAM2, PGM3, PITHD1, PIWIL1, PIWIL2, PIWIL3, PIWIL4, PLA2G3, PLD6, PLEKHA1, PMCH, PMFBP1, POU4F2, PRDM9, PRDX4, PRKACA, PRKACG, PRKAG1, PRM1, PRM2, PRM3, PROK2, PRSS21, PSMA8, PSME4, PTCHD3, PTTG1, PUM1, PYGO1, PYGO2, QKI, RACGAP1, RAD23B, RAD51C, RAI14, RAN, RB1, RBMY1B, RBMY1F, RBMY1J, REC8, RFX2, RGN, RGS2, RHBDD1, RIMBP3, RIMBP3B, RIMBP3C, RNF114, RNF151, RNF17, RNF8, ROPN1, ROPN1B, ROPN1L, ROS1, RPL10L, RPL39L, RSPH1, RSPH6A, RUVBL1, SBF1, SCMH1, SELENOF, SEMG1, SEMG2, SEPTIN12, SEPTIN14, SEPTIN2, SEPTIN4, SEPTIN6, SEPTIN7, SERPINA5, SETX, SFMBT1, SGPL1, SHCBP1L, SHISA6, SIAH1, SIRT1, SIX5, SKIL, SLC22A14, SLC22A16, SLC25A31, SLC26A3, SLC26A6, SLC26A8, SLC2A14, SLC2A8, SLC4A2, SLC9C1, SLCO4C1, SLIRP, SMAD4, SMARCA2, SNRPA1, SOD1, SOHLH1, SOHLH2, SOX17, SOX30, SOX8, SOX9, SPA17, SPACA1, SPAG11B, SPAG16, SPAG4, SPAG6, SPAG8, SPANXA1, SPANXA2, SPANXB1, SPATA16, SPATA19, SPATA2, SPATA20, SPATA24, SPATA25, SPATA31A1, SPATA31A3, SPATA31A5, SPATA31A6, SPATA31A7, SPATA31C1, SPATA31C2, SPATA31D1, SPATA31D3, SPATA31D4, SPATA31E1, SPATA32, SPATA46, SPATA6, SPATA6L, SPATA9, SPATC1L, SPDYA, SPEF2, SPEM1, SPINK1, SPINK2, SPMAP2, SPMIP6, SPO11, SPOCD1, SRPK1, SSTR1, SSTR2, SSTR3, STK11, STRA8, STRBP, SUN1, SUN5, SYCE3, SYCP1, SYCP2, SYCP3, SYNE1, TAF1L, TAF4B, TAF7L, TAFAZZIN, TARBP2, TBATA, TBC1D20, TBC1D21, TBPL1, TCFL5, TCP11, TCP11X1, TDRD1, TDRD12, TDRD5, TDRD6, TDRD7, TDRD9, TDRKH, TDRP, TESK1, TESK2, TESMIN, TEX11, TEX14, TEX15, TEX19, TMEM119, TMEM203, TMF1, TNP1, TNP2, TOPAZ1, TP63, TPGS1, TPPP2, TRIM27, TRIP13, TSGA10, TSNAX, TSNAXIP1, TSPAN8, TSPY1, TSPY10, TSPY2, TSPY3, TSPY4, TSPY8, TSSK1B, TSSK2, TSSK3, TSSK4, TSSK6, TTC12, TTC21A, TTLL1, TXNDC2, TXNDC8, TXNRD3, TYRO3, UBB, UBE2B, UBE2J1, UBR2, USP42, USP9Y, UTP14C, VCX, VIPAS39, WDR33, WDR48, WFDC2, WIPF3, XRN2, YBX2, YBX3, YTHDC1, YTHDC2, YTHDF2, YY1, ZBTB16, ZCWPW1, ZFP41, ZFY, ZGLP1, ZMYND15, ZNF296, ZNF35, ZNF449, ZNF541, ZNF628, ZPBP, ZPBP2, ZSCAN2, ZSCAN21
Column: pwac057_suppl_supplementary_table_s4.xlsx-Gene_sets-Unnamed_5
Caption: and Klinefelter syndrome (XXY syndrome; smaller testis/lower testosterone levels) change during aging (Fig. 3F; **Table S4**)  Click here for additional data file

Paper: PMC10691849 (part 1 of 3)
